Paper: PMC9392254
Gene lists read by software from the paper's tables and supplementary files (Rummagene). Names were converted to human gene symbols, whatever the organism studied; row order is not kept.

Column: 40478_2022_Article_1427.nxml--Antibody
Caption: The sections were then washed and incubated in primary antibody for 15 min (Table **2**)  Antibody detailsRBPMSNF-MCD45CD68CD163IBA1GFAPVimentin
Genes (7): AIF1, CD163, CD68, GFAP, NEFM, PTPRC, RBPMS
